Gene lists read by software from the paper's tables and supplementary files (Rummagene). Names were converted to human gene symbols, whatever the organism studied; row order is not kept.

Genes (28): AGER, ANXA3, CAV1, CAV2, CEACAM6, CLDN18, CLIC3, EMP2, EPCAM, GPRC5A, HOPX, IL32, KRT7, KRT8, LMO7, MYL9, NCKAP5, RGCC, RTKN2, S100A10, S100A4, SCEL, SLC39A8, SPOCK2, TIMP3, TNNC1, TSPAN13, UPK3B
Column: PUL2-15-e70102-s003.xlsx-Table_S1-AT1

Genes (17): ABCA3, CHI3L2, CTSH, EPCAM, HOPX, LAMP3, MACROD2, NAPSA, NPC2, PGC, SFTA2, SFTPA1, SFTPA2, SFTPB, SFTPC, SFTPD, SLC34A2
Column: PUL2-15-e70102-s003.xlsx-Table_S1-AT2

Genes (11): CCL5, EPCAM, FTL, GNLY, HOPX, IL32, KRT7, KRT8, LMO7, NPC2, SFTPB
Column: PUL2-15-e70102-s003.xlsx-Table_S1-AT2_2

Genes (25): AXL, CDH3, DKK3, DLK2, EEF1G, EGFR, EPCAM, EYA2, FHL2, IFITM1, IGFBP2, ITGB4, KIAA1217, KRT15, KRT17, KRT19, KRT5, MPZL2, NGFR, NPM1, NSG1, RPL3, S100A2, SERPINF1, TRIM29
Column: PUL2-15-e70102-s003.xlsx-Table_S1-Basal

Genes (25): CDH1, CDH2, CDKN2A, COL1A1, CTSE, EFNA5, EPCAM, GDF15, ITGB6, KRT17, KRT19, KRT7, LAMB3, LAMC2, MAGI1, MMP7, NKAIN4, PARD3, PRSS2, PTCHD4, PTPRK, ROS1, SFN, SOX4, SOX9
Column: PUL2-15-e70102-s003.xlsx-Table_S1-Ab_Basal

Genes (8): MSMB, MUC5AC, MUC5B, SAA1, SCGB1A1, SCGB3A1, TFF3, VMO1
Column: PUL2-15-e70102-s003.xlsx-Table_S1-Goblet_1

Genes (11): BPIFB1, CXCL17, CYB5A, GPRC5A, LCN2, RNASE1, SAA1, SCGB1A1, SCGB3A1, SCGB3A2, SFTPB
Column: PUL2-15-e70102-s003.xlsx-Table_S1-Goblet_2

Genes (12): CRACR2B, CTSE, EPCAM, ERP27, GPRC5A, HSD17B13, NEDD4L, PIGR, SCGB3A2, SFTPB, SOX4, STEAP4
Column: PUL2-15-e70102-s003.xlsx-Table_S1-Club

Genes (18): ABCA3, CA2, CFTR, CHI3L2, ELF3, FOXP2, GPRC5A, HOPX, LIMCH1, MACROD2, MECOM, NEDD4L, PDE4D, SFTPB, SHROOM3, SLC34A2, STEAP4, TACC2
Column: PUL2-15-e70102-s003.xlsx-Table_S1-AT2_FOXP2

Genes (5): AQP3, FAM3D, PRSS23, SERPINB13, SERPINB3
Column: PUL2-15-e70102-s003.xlsx-Table_S1-Diff_basal

Genes (12): CAPS, CARS1, CIMAP3, DYDC2, FOXJ1, HOATZ, IFT22, NQO1, SNTN, SPMIP6, TFF3, TSPAN1
Column: PUL2-15-e70102-s003.xlsx-Table_S1-Ciliated_1

Genes (7): CFAP47, DNAH12, HYDIN, MAPK10, RP1, TMEM232, VWA3A
Column: PUL2-15-e70102-s003.xlsx-Table_S1-Ciliated_2

Genes (17): AKR1B1, ASCL3, ATP6V0B, ATP6V0C, ATP6V1G3, CEL, CLCNKB, CLDN25, DGKI, DMRT2, FOXI1, GOLM1, HEPACAM2, IGF1, SEC11C, TMEM61, TPD52
Column: PUL2-15-e70102-s003.xlsx-Table_S1-Iono

Genes (19): BEX1, CHGA, CHGB, CPE, CPLX2, DIRAS3, DUSP26, FXYD6, GRP, LY6H, NENF, PCSK1N, SCG2, SCG5, SCGN, SEC11C, TMEM176A, TMEM176B, UCHL1
Column: PUL2-15-e70102-s003.xlsx-Table_S1-Neuroend

Genes (17): ARGLU1, CLDN5, CTNNAL1, CXCL12, DKK2, ENPP2, GJA5, HEY1, IFITM1, IGFBP3, LTBP4, MGP, PECAM1, SERPINE2, SOX17, SRGN, SRP14
Column: PUL2-15-e70102-s003.xlsx-Table_S1-VE_Artery

Genes (20): ABI3BP, ACKR1, C7, CCL23, CLDN5, CLU, CPE, IL1R1, NNMT, PECAM1, PLA1A, PLAT, PRSS23, PTGDS, PTGIS, RGS5, SELE, SRPX, VCAM1, VWF
Column: PUL2-15-e70102-s003.xlsx-Table_S1-VE_Vein

Genes (21): ADIRF, APLN, AQP1, B3GALNT1, CA4, CLDN5, EDNRB, EMCN, EMP2, FRY, HLA-B, HLA-C, HLA-E, HPGD, IL33R, PECAM1, PRX, S100A4, SOSTDC1, TSPAN12, TUBA1A
Column: PUL2-15-e70102-s003.xlsx-Table_S1-VE_aCap

Genes (19): APLNR, BTNL9, CA4, CD14, CD36, CLDN5, DUSP6, EDN1, FCN3, GPIHBP1, IL7R, MT1M, NOSTRIN, PECAM1, RGCC, RNASE1, SLC6A4, TCIM, TMEM100
Column: PUL2-15-e70102-s003.xlsx-Table_S1-VE_gCap

Genes (18): ADAMTS9, ANGPT2, BACE2, CCL14, COL15A1, IGFBP7, INSR, MPZL2, PLVAP, POSTN, RPL12, RPL3, RPS2, SPARCL1, SPRY1, TSHZ2, VWA1, ZNF385D
Column: PUL2-15-e70102-s003.xlsx-Table_S1-VE_Bronch

Genes (13): CCL21, CLDN5, GNG11, HOXD3, MMRN1, NTS, PDPN, PKHD1L1, PROX1, RELN, SNCG, TFF3, TM4SF18
Column: PUL2-15-e70102-s003.xlsx-Table_S1-Lymph_EC

Genes (29): ACTA2, ACTG2, ADIRF, ATP1A2, CASQ2, CAVIN3, COXFA4, DES, DSTN, ITGA7, KCNA5, LDB3, LMOD1, MCAM, MYL9, MYOZ1, NIBAN1, NTRK3, PLN, PPP1R14A, RERGL, SLC38A1, SNCG, SORBS2, SPEG, TAGLN, TINAGL1, TNNT2, TPM2
Column: PUL2-15-e70102-s003.xlsx-Table_S1-Airway_SM

Genes (27): ACTA2, ACTB, ACTN4, ADGRF5, CALM2, CAV1, COX4I2, ECRG4, EGFL6, ESAM, FOXS1, GJA4, IGFBP7, ISYNA1, KRT18, MCAM, MYL12A, MYL6, MYL9, NOTCH3, NTN4, SLC2A4, TAGLN, TINAGL1, TM4SF1, TPM1, TPM2
Column: PUL2-15-e70102-s003.xlsx-Table_S1-Vasc_SM

Genes (32): APOD, C1QTNF3, C1R, C1S, C3, C7, CCDC80, CFD, COL1A2, DCN, FBLN1, FBLN2, GPNMB, GSN, HAS1, IGFBP6, KLF4, LEPR, LUM, MEDAG, MFAP5, MYC, NNMT, OGN, OMD, PDGFRL, PI16, PTGIS, SCARA5, SERPINF1, SFRP1, SFRP2
Column: PUL2-15-e70102-s003.xlsx-Table_S1-Adven_FB

Genes (29): A2M, CCN1, CES1, CFD, COL1A2, EMP2, FBLN1, FBLN5, FGFR4, FIBIN, FMO2, FN1, GPC3, INMT, LIMCH1, LUM, MACF1, MFAP4, PDGFRA, PMP22, PTGDS, RARRES2, RGCC, SCN7A, SELENOP, SLIT2, SPINT2, TIMP3, VEGFD
Column: PUL2-15-e70102-s003.xlsx-Table_S1-Alveol_FB

Genes (28): ACTA2, ASPN, BGN, CALD1, CDH11, CFH, CLU, COL1A1, COL1A2, COL3A1, COL5A2, DCN, DPT, FBLN1, LTBP2, LUM, MFAP4, MGP, MYLK, PDGFRA, PRKG1, SCARA3, SCN7A, SPARCL1, TGFBI, TSPAN8, VIM, WIF1
Column: PUL2-15-e70102-s003.xlsx-Table_S1-Myo_FB

Genes (29): AGTR1, CADM1, CHN1, COL4A1, COL4A2, COX4I2, COXFA4L2, DUSP4, EGFL6, FAM162B, GAS6, HIGD1B, IGFBP2, ITM2C, KCNK17, KCNK3, LAMC3, LHFPL6, NDRG1, OTULINL, PAG1, PDGFRB, PTN, RCN1, STOM, TESC, TMEM204, TXNIP, UXS1
Column: PUL2-15-e70102-s003.xlsx-Table_S1-Pericyte

Genes (28): AADAC, ALDH1A3, ASPHD1, C19orf33, CALB2, CFB, CLDN1, CPA4, CXADR, CXCL6, EMB, HP, ITLN1, KLK11, KRT19, KRT8, MIF, MSLN, OCIAD2, PDPN, PLA2G2A, REC8, RPL28, RPL39, RPS19, TFPI2, UPK3B, WT1
Column: PUL2-15-e70102-s003.xlsx-Table_S1-Mesoth

Genes (6): BACH2, CD83, FKBP11, MS4A1, TNFRSF13B, TNFRSF13C
Column: PUL2-15-e70102-s003.xlsx-Table_S1-B_mem

Genes (9): CD19, CD79A, CD79B, CD83, FCER2, MS4A1, TCL1A, TNFRSF13C, VPREB3
Column: PUL2-15-e70102-s003.xlsx-Table_S1-B_naive

Genes (14): ALDH2, AMIGO2, C1QA, C1QB, FABP4, GLDN, GPD1, INHBA, LSAMP, MME, MSR1, PPARG, PPIC, VSIG4
Column: PUL2-15-e70102-s003.xlsx-Table_S1-Mac_alv

Genes (17): C5AR1, CCL2, COXFA4L3, CTSL, CXCL3, FBP1, IFI30, LST1, MARCO, NFKBIA, PLAUR, PLIN2, RNASE1, SERPINA1, SPP1, TYMP, TYROBP
Column: PUL2-15-e70102-s003.xlsx-Table_S1-Mac_other

Genes (17): APOC1, CCL22, CHI3L1, CHIT1, COL22A1, CTSK, FCMR, FDX1, GPC4, LIPA, MARCO, MATK, MMP7, MMP9, SIGLEC15, SPARC, SPP1
Column: PUL2-15-e70102-s003.xlsx-Table_S1-Mac_SPP1

Genes (13): ABL2, ALCAM, CD83, CSF2RA, CXCL3, CYP27A1, ITGAX, NFKBIA, OPN3, PLAUR, PLIN2, SLC11A1, SLC16A10
Column: PUL2-15-e70102-s003.xlsx-Table_S1-Mac_CD83

Genes (12): ACP2, C1QA, C1QB, CCL18, CSF1R, F13A1, FCGR2A, MS4A6A, RNASE1, RNASE6, SELENOP, STAB1
Column: PUL2-15-e70102-s003.xlsx-Table_S1-Mac_SELENOP

Genes (29): AREG, CCL17, CD1A, CD1C, CD1E, CD207, CD74, CLEC10A, CSF2RA, FCER1A, GNAO1, GPR183, HLA-DPA1, HLA-DPB1, HLA-DQA1, HLA-DQB1, HLA-DRA, IRF4, LDLRAD4, LST1, LTB, PALD1, PKIB, PLEK2, PPP1R14A, PTPRC, RGS1, S100B, SIPA1L1
Column: PUL2-15-e70102-s003.xlsx-Table_S1-cDC2

Genes (24): AUTS2, CADM1, CLEC9A, CLNK, CSF2RA, DNASE1L3, DUSP4, FLT3, GNAO1, HDAC9, HLA-DOB, HLA-DPB1, HLA-DRA, IDO1, LGALS2, MCOLN2, PADI2, PTPRC, RAMP1, S100B, SIPA1L3, WDFY4, ZBTB46, ZEB1
Column: PUL2-15-e70102-s003.xlsx-Table_S1-cDC1

Genes (27): ANKRD33B, BIRC3, CCL19, CCL22, CCR7, CERS6, CSF2RA, DAPP1, DUSP4, EBI3, ENOX1, FLT3, FNBP1, FSCN1, GPR157, IDO1, IRF4, LAD1, LAMP3, NAV1, NCCRP1, PTPRC, RAMP1, SLC22A23, SLCO5A1, TRAF1, ZEB1
Column: PUL2-15-e70102-s003.xlsx-Table_S1-DC_mat

Genes (26): AFF3, CLIC3, CXCR3, DERL3, FCHSD2, FHIP1A, GZMB, IRF4, IRF7, ITM2C, JCHAIN, KCNK10, LAMP5, LILRA4, LRRC26, MAP1A, NIBAN3, P2RY6, PLD4, PPP1R14B, PTPRC, RHEX, SCT, SMPD3, TCL1A, VASH2
Column: PUL2-15-e70102-s003.xlsx-Table_S1-pDC

Genes (11): CCR7, CD27, CD3D, CD40LG, CXCR6, IL7R, LTB, NCOR2, PTPRC, SELL, TRAT1
Column: PUL2-15-e70102-s003.xlsx-Table_S1-CD4

Genes (8): CD3E, CD69, CXCR4, CYTIP, IL7R, KLRD1, PTPRC, SLC7A5
Column: PUL2-15-e70102-s003.xlsx-Table_S1-T_other

Genes (12): CCL5, CD2, CD3D, CD8A, CD8B, GZMA, GZMB, GZMH, GZMK, IL32, KLRG1, PTPRC
Column: PUL2-15-e70102-s003.xlsx-Table_S1-CD8

Genes (16): CCL5, CD3D, CD8A, CD8B, GNLY, GZMB, GZMH, IL32, IL7R, KLRG1, NCOR2, NKG7, PRF1, PTPRC, S1PR5, SPON2
Column: PUL2-15-e70102-s003.xlsx-Table_S1-T_NK

Genes (11): CCL3, CCL5, CD247, GNLY, GZMB, KLRF1, NKG7, PRF1, PTPRC, S1PR5, SPON2
Column: PUL2-15-e70102-s003.xlsx-Table_S1-NK

Genes (11): CD69, CTSW, CXCR4, GATA3, IL7R, KIT, KLRB1, PTPRC, SPINK2, TNFSF11, XCL1
Column: PUL2-15-e70102-s003.xlsx-Table_S1-ILC

Genes (22): ADAM12, CADPS, CALB2, CDK15, CPA3, CTTNBP2, GATA2, HDC, HPGDS, IL33R, KIAA1549, KIT, LTC4S, MAOB, MS4A2, NTM, PTPRC, RGS13, RHEX, SLC24A3, TPSAB1, TPSB2
Column: PUL2-15-e70102-s003.xlsx-Table_S1-Mast

Genes (25): APOBEC3A, CD300E, CD93, CHST15, FCAR, FCN1, G0S2, IL1R2, JARID2, LGALS2, LILRA5, NAMPT, NLRP3, PLCB1, PTPRC, S100A12, S100A8, S100A9, SAMSN1, SAT1, SIPA1L1, SLC25A37, SRGN, THBS1, VCAN
Column: PUL2-15-e70102-s003.xlsx-Table_S1-cMon

Genes (26): ADGRE2, APOBEC3A, CALHM6, CHST15, CYSLTR2, DNMBP, FCN1, HES4, IFITM2, LILRA5, LILRB2, LST1, LYN, LYPD2, MTSS1, PAG1, PTPRC, RNF144B, SAMSN1, SAT1, SIPA1L1, SMAP2, TBXAS1, WARS1, ZBTB16, ZEB2
Column: PUL2-15-e70102-s003.xlsx-Table_S1-ncMon

Genes (7): APOE, BIRC5, CDK1, LYZ, MKI67, TOP2A, UBE2C
Column: PUL2-15-e70102-s003.xlsx-Table_S1-myel_prolif

Genes (9): BIRC5, CD2, CD3D, CD3E, CD3G, IL32, MKI67, TOP2A, UBE2C
Column: PUL2-15-e70102-s003.xlsx-Table_S1-T_prolif

Paper: PMC12130637
